Paper: PMC7206030
Source: Rummagene, which extracts columns of genes from supplementary tables. Genes are given as human symbols even where the study used another organism, and not in the table's order.

Column: 41418_2019_362_MOESM3_ESM.xlsx-NRAD1_regulated_genes-Gene_Symbol
Caption: as it was more effective than GapmeR#3 at silencing NRAD1 in MDA-MB-468 cells (Fig. **2**)  Supplemental File 2
Genes (424): PRSS35, FBXO36, MMP15, ARHGAP31, GASK1B, PEX12, OR5L2, PLAAT4, TOP6BL, FGF2, VPS41, ALOX5AP, SGK1, PLCH1, DHRS7B, FAM241A, BEND6, GNG11, CEP57L1, ANKRD1, CRYL1, PLCG2, C14orf93, B3GNT3, BCL2L13, EXOC4, ROS1, SEC61A2, SMYD3, ADCYAP1, RPS26, SLITRK6, CBX5, MBD5, TRIM6, PATJ, OXLD1, NRK, ETDB, IGFL4, FLOT2, CCR3, KCTD12, SLC39A11, ARL14, ZNF846, GALR2, RAB27B, SLC6A14, TMEM35B, TRMT10B, RNF141, SLC41A2, GCDH, DENND1A, STRADA, LLPH, ACOT13, KMO, IL33R, UQCC2, SLC15A1, SMIM19, DKK1, BIN2, EEF1AKMT1, TMEM187, PRR9, THNSL1, TRAP1, VTCN1, ORAI3, CTNNAL1, C1orf116, DNASE1L1, APOOL, SLC10A5, SELENBP1, DHRS2, ZNF404, XRRA1, SPCS3, NBEA, CARF, PYCARD, AASDHPPT, TBC1D16, SCARA3, DNAI4, NFU1, TENM1, NIBAN1, ACSL5, RAB28, MOSPD1, CLIC5, HOXA4, MOB3A, TECPR2, PLGRKT, FAP, PPIL6, KYAT1, CFAP263, ZER1, MUC16, IL7R, ZC3H18, COP1, IDNK, CA5B, FAM229B, GABRP, NUP210, AXL, ATP2C2, RAB27A, PAM, PLD3, KLHDC10, FAM149B1, SCAND3, LSM12, STYXL1, PTPDC1, POLR2J, ST6GALNAC2, CBY1, FAM234A, MEF2C, CHODL, FRMD6, FOXN2, ZNF778, SLC13A3, LDAH, LHPP, RRP15, SPTAN1, ALS2, TAF12, SIM1, ASPRV1, ODC1, REEP6, CAMK1D, ALDH6A1, GDF15, ARHGAP28, MOCOS, LPP, CCDC68, ABCC3, CRISPLD2, DYNC2LI1, GRIP1, ACSL4, EIF5A2, SAMD12, CPA4, NDUFAF4, HERC5, HEXIM1, ADAM28, ZNF76, GPHN, TREM1, PDZK1IP1, CYP27A1, CD99L2, BTC, SLFN5, RCAN2, LRRC58, LONRF3, ZNF850, KLK7, FOSL1, NIFK, NMRK1, TIMELESS, MAPKAP1, EFNB2, BBOF1, SLC34A2, EPGN, SNRPE, SLC38A10, SMIM14, PARP4, SERPINE2, MAP2, MACROH2A2, NIPAL2, SFR1, ZDHHC13, CXCL17, ARHGEF9, ATG10, ABHD14B, CTSE, DNAJC12, DZIP3, MBNL3, HIBADH, ATF6B, SHISA2, P4HA1, MICU1, ELF5, MTRF1L, TRAPPC9, SYK, GPC6, PHF21A, WDR59, CLCN3, ANAPC16, EBPL, GSDMC, MTX3, CBS, SUMF2, PTP4A3, TMC1, CROT, ALDH1L2, ACTBL2, CRAT, NR2F2, PLAGL1, THNSL2, BLNK, TANGO2, COLEC12, AARS1, BCKDHB, GABRA3, TMEM150C, ZFP30, LYPD1, GNG5, WDR3, RABGGTB, DEFB1, HDHD2, DCAF11, PSG9, TNFSF18, UEVLD, RESF1, SUSD3, FGGY, KPNA7, AFG1L, PIGW, PTPRS, COL4A5, INTS1, MAMDC2, NSF, KDSR, DSC3, RWDD2B, RFT1, OVCH2, NIPSNAP1, DEPDC7, ST3GAL5, OSCP1, MYO1B, USPL1, EFNA5, SCMH1, ABCA4, TRIML2, ALDH2, FUT2, PDP1, ACADSB, EDN1, ATPSCKMT, THRSP, EPHX2, FGL1, ADAMTSL5, IFITM2, CMIP, CENPV, DCAKD, MR1, DOCK9, PGCKA1, RFPL4AL1, DHRS12, RAB3GAP2, PCK2, TTC8, IRAK4, GDA, NEBL, GSS, DNAJC1, SH3BGR, TMED8, AGFG2, SLC20A1, CYYR1, NRSN2, KLRF1, DNER, FAAP24, TMEM45B, TMEM231, MBNL1, PAFAH2, CYRIA, DNM1, HYKK, ARSD, PDSS2, DHRS11, KDELR3, KDM4C, BMP4, UTP20, RASGRF2, SLC28A1, RNF130, INHBA, SLC43A1, H3C1, ICA1, CLYBL, OLFML3, ANPEP, R3HDM2, RPP40, KLF7, GBP2, HSD17B11, FLRT3, DCTN5, EVI2B, ZC3H6, ZNF844, ID4, FHL2, ANXA1, CXCL9, NYNRIN, NR4A2, SLC16A14, SRR, ZSCAN30, ZFP69, LPXN, CCM2, PUDP, NABP1, MEP1B, ZNF165, HUS1B, SHOC1, MPV17, CEL, FLNB, FKTN, ERBIN, WDR1, CYP4Z1, ACTR3B, MRTFB, ZNF829, SNX29, KRCC1, AKR1B15, STEAP4, UPP1, LIPT1, HFE, STAMBPL1, MSRB2, THBS1, MSH4, TMEM116, GAA, TGFBR1, AK7, HMGCL, STK17A, AIG1, JAG1, SLC24A3, TOM1L2, PRR15L, TMEM107, CCDC92, PTH2R, TBC1D5, CTBS, LEMD1, ANXA4, HEG1, CPM, SLC16A13, FSCN1, ZNF432, XDH, CXCL11, RAB12, RNASEL, DECR1, HMGCS1, STRN, CDPF1, KLF11, HLCS, MEAK7, TLR5, TAF1A, PPID, PLIN2, BICRAL

Column: 41418_2019_362_MOESM3_ESM.xlsx-GO_Term_gene_lists-GO_Term_Enrichment_Gene_Lists
Caption: as it was more effective than GapmeR#3 at silencing NRAD1 in MDA-MB-468 cells (Fig. **2**)  Supplemental File 2
Genes (71): PLCH1, AK7, ACSL4, GSS, EPHX2, SGK1, SERPINE2, XDH, DECR1, B3GNT3, CEL, EDN1, CA5B, DCAKD, BMP4, FGF2, CRYL1, GPHN, HLCS, ID4, ALDH6A1, FOSL1, KDSR, HIBADH, EIF5A2, SYK, SRR, THBS1, THNSL1, ABHD14B, EBPL, GCDH, BCKDHB, IL33R, UEVLD, EFNB2, ALDH2, LHPP, UTP20, CYP27A1, TGFBR1, INHBA, EPGN, PLCG2, CXCL11, CXCL9, NR2F2, KLF11, HMGCL, AARS1, CRAT, ADCYAP1, MOCOS, ALDH1L2, ANXA1, DHRS2, ODC1, CBS, KYAT1, PDSS2, ACSL5, GNG5, ACADSB, GAA, THNSL2, PAM, FUT2, P4HA1, PUDP, PCK2, JAG1

Column: 41418_2019_362_MOESM3_ESM.xlsx-GO_Term_gene_lists-Unnamed_1
Caption: as it was more effective than GapmeR#3 at silencing NRAD1 in MDA-MB-468 cells (Fig. **2**)  Supplemental File 2
Genes (36): EFNB2, FLRT3, SIM1, CRYL1, ID4, ALDH6A1, EDN1, PRR9, KYAT1, FOXN2, TGFBR1, INHBA, DECR1, GCDH, FRMD6, SLITRK6, HMGCL, HIBADH, ANXA1, CEL, NR2F2, ALDH1L2, ROS1, DNER, BMP4, ANKRD1, HEG1, CRAT, JAG1, DKK1, ACADSB, SERPINE2, THNSL2, CBS, FGF2, BCKDHB

Column: 41418_2019_362_MOESM3_ESM.xlsx-GO_Term_gene_lists-Unnamed_2
Caption: as it was more effective than GapmeR#3 at silencing NRAD1 in MDA-MB-468 cells (Fig. **2**)  Supplemental File 2
Genes (46): CRAT, PLD3, PDSS2, CEL, CYP27A1, ACSL5, PLCG2, AXL, PAM, GDF15, JAG1, ID4, ADCYAP1, ACADSB, ARSD, FGF2, AKR1B15, LDAH, ACSL4, SGK1, EDN1, ST6GALNAC2, GCDH, ANXA1, CXCL9, SYK, THNSL2, PLAAT4, BMP4, DKK1, ABCA4, DECR1, KDSR, GPC6, INHBA, IL7R, ANKRD1, EFNB2, THRSP, EPHX2, PLCH1, CRYL1, BTC, EBPL, SERPINE2, PAFAH2

Column: 41418_2019_362_MOESM3_ESM.xlsx-GO_Term_gene_lists-Unnamed_3
Caption: as it was more effective than GapmeR#3 at silencing NRAD1 in MDA-MB-468 cells (Fig. **2**)  Supplemental File 2
Genes (34): EDN1, BMP4, FLRT3, GCDH, ALDH1L2, BCKDHB, NR2F2, SLITRK6, HMGCL, JAG1, ROS1, THNSL2, CRAT, HIBADH, DKK1, ALDH2, ALDH6A1, SIM1, CBS, ANXA1, FRMD6, CEL, SERPINE2, INHBA, CRYL1, HEG1, ACADSB, KYAT1, EFNB2, ID4, FUT2, DECR1, PRR9, FGF2

Column: 41418_2019_362_MOESM3_ESM.xlsx-GO_Term_gene_lists-Unnamed_4
Caption: as it was more effective than GapmeR#3 at silencing NRAD1 in MDA-MB-468 cells (Fig. **2**)  Supplemental File 2
Genes (45): SLITRK6, CBS, DECR1, HIBADH, AXL, ADCYAP1, ALDH2, ANKRD1, KDSR, GAA, GDF15, STEAP4, DHRS11, FGF2, CYP27A1, ALDH1L2, IL7R, ANXA1, SGK1, ALDH6A1, CRAT, BMP4, KDM4C, DHRS7B, EFNB2, INHBA, SERPINE2, EDN1, CRYL1, THBS1, UEVLD, JAG1, CYP4Z1, DKK1, MSRB2, DHRS12, CXCL9, PAM, GCDH, P4HA1, ACADSB, BCKDHB, ID4, AKR1B15, FLRT3

Column: 41418_2019_362_MOESM3_ESM.xlsx-GO_Term_gene_lists-Unnamed_5
Caption: as it was more effective than GapmeR#3 at silencing NRAD1 in MDA-MB-468 cells (Fig. **2**)  Supplemental File 2
Genes (30): ALDH1L2, ID4, HIBADH, FRMD6, HMGCL, ANKRD1, ADCYAP1, INHBA, EDN1, ROS1, BMP4, EFNB2, NR4A2, KLF7, SGK1, JAG1, THNSL2, DNER, CBS, TGFBR1, AXL, GALR2, GDF15, GCDH, SLITRK6, HEG1, FLRT3, KYAT1, DKK1, ALDH6A1

Column: 41418_2019_362_MOESM3_ESM.xlsx-GO_Term_gene_lists-Unnamed_6
Caption: as it was more effective than GapmeR#3 at silencing NRAD1 in MDA-MB-468 cells (Fig. **2**)  Supplemental File 2
Genes (12): AXL, SERPINE2, FOSL1, NR2F2, HMGCS1, TGFBR1, MSH4, BMP4, ANXA1, INHBA, ADCYAP1, ID4

Column: 41418_2019_362_MOESM3_ESM.xlsx-GO_Term_gene_lists-Unnamed_7
Caption: as it was more effective than GapmeR#3 at silencing NRAD1 in MDA-MB-468 cells (Fig. **2**)  Supplemental File 2
Genes (14): TGFBR1, XDH, NR2F2, SERPINE2, EFNB2, ADCYAP1, BMP4, UTP20, INHBA, KLF11, FOSL1, IL33R, DHRS2, THBS1

Column: 41418_2019_362_MOESM3_ESM.xlsx-GO_Term_gene_lists-Unnamed_8
Caption: as it was more effective than GapmeR#3 at silencing NRAD1 in MDA-MB-468 cells (Fig. **2**)  Supplemental File 2
Genes (20): BMP4, SGK1, GALR2, JAG1, ANKRD1, ANXA1, EFNB2, INHBA, FLRT3, ADCYAP1, SERPINE2, SLITRK6, NR2F2, DNER, KLF7, DKK1, NR4A2, AXL, ID4, TGFBR1

Column: 41418_2019_362_MOESM3_ESM.xlsx-GO_Term_gene_lists-Unnamed_9
Caption: as it was more effective than GapmeR#3 at silencing NRAD1 in MDA-MB-468 cells (Fig. **2**)  Supplemental File 2
Genes (6): EDN1, DKK1, BMP4, GDF15, EFNB2, CXCL9

Column: 41418_2019_362_MOESM3_ESM.xlsx-GO_Term_gene_lists-Unnamed_10
Caption: as it was more effective than GapmeR#3 at silencing NRAD1 in MDA-MB-468 cells (Fig. **2**)  Supplemental File 2
Genes (11): HEG1, EFNB2, SLITRK6, DKK1, KLF7, TGFBR1, FRMD6, FLRT3, AXL, BMP4, NR4A2

Column: 41418_2019_362_MOESM3_ESM.xlsx-ALDH1A3_regulated_genes-Gene_Symbol
Caption: as it was more effective than GapmeR#3 at silencing NRAD1 in MDA-MB-468 cells (Fig. **2**)  Supplemental File 2
Genes (98): EREG, SDC2, EML5, AKR1C3, OR6Y1, S100A7A, S100A9, B4GALT6, AREG, TCHHL1, CRISP2, FGF2, MT1A, CLU, PTGES, CRISP3, ID4, SELENOP, CDH2, GNG11, PCDH9, CTNNAL1, GDF15, C9orf152, FSCN1, AKR1C2, GSTA4, S100A7, THBS1, TMT1A, IL7R, SLC15A1, SLPI, NPNT, PELI2, POPDC3, POU2AF3, ALDH1A1, POU2F3, SESN3, TP63, ANXA8, PLAAT4, ALOX5, POPDC1, PLAAT2, CYP4X1, NFKBIZ, BICC1, ZNF750, FAP, SERPINB7, POU2AF2, FST, CMYA5, CYP27A1, CAV1, ATP13A5, CACNA1D, SLITRK6, DIRAS3, UNC5C, SERPINE2, ZXDA, EYA2, SMYD3, CALB2, KRT4, CYP4B1, EGR1, C3, ZBTB7C, SPDEF, MAPK4, CYP4Z1, PDZK1IP1, RARRES1, PDCD4, SVEP1, ALDH3B2, DHRS3, EFEMP1, CNGA2, EIF5A2, FOSL1, OR51B5, MAP1B, CPPED1, TMPRSS4, CXCL17, PLEK2, ALDH2, HACD1, SGPP1, CDY2A, PDE1C, KRTAP4-12, GULP1
